Paper: PMC3734277
Source: Rummagene, which extracts columns of genes from supplementary tables. Genes are given as human symbols even where the study used another organism, and not in the table's order.

Column: pone.0070241.s002.xlsx-species_id-Mark
Caption: **Table S1**  Campylobacter genomes examined. Thirty-four Campylobacter genomes collected for analysis were listed with their genomic information including GenBank GI number, mark for genome in this study, contig number, total length, and SSU rRNA number.(XLSX)  Click here for additional data file
Genes (19): RPS19, RPS25, RPS23, RPS17, PSMD1, RPS16, RPS24, RPS15, RPS13, HTR1E, RPS27, RPS18, RPS20, FAU, RPS28, RPS26, RPS5, RPS21, RPS29
